Paper: PMC6626573
Source: Rummagene, which extracts columns of genes from supplementary tables. Genes are given as human symbols even where the study used another organism, and not in the table's order.

Column: v1.xml-Table_1-Gene
Genes (8): MYC, LGR5, WNT1, PROM1, HEY1, POU5F1, ALDH1A1, GAPDH
